Gene lists read by software from the paper's tables and supplementary files (Rummagene). Names were converted to human gene symbols, whatever the organism studied; row order is not kept.

Genes (7): CCL2 EGF IL10 IL2 IL4 IL6 VEGFA
Column: 13054_2021_Article_3476.nxml--Cytokines_pg_ml; 13054_2021_3476_MOESM2_ESM.docx-0-Cytokines; 13054_2021_3476_MOESM4_ESM.docx-0-Cytokines
Caption: pre-dialyzer plasma cytokine concentrations at baseline and pre-determined time points are displayed in Table **2**  Pre-filter cytokine concentrations at pre-determined time pointsIL-2IL-4IL-6IL-8IL-10VEGFIFN-γTNF-αIL-1αIL-1βMCP-1EGF

Genes (8): CCL2 EGF IL10 IL2 IL4 IL6 TNF VEGFA
Column: 13054_2021_3476_MOESM6_ESM.docx-0-Cytokine
Caption: data in the literature but not all. For instance, a previous study demonstrated higher IL-**6**  Additional file 6. Cytokine half-lives as reported in literature

Paper: PMC7845048
